Paper: PMC9511055
Gene lists read by software from the paper's tables and supplementary files (Rummagene). Names were converted to human gene symbols, whatever the organism studied; row order is not kept.

Column: Table4.xlsx-Sheet1-Table_S4_Targets_associated_with_asthma
Caption: Click here for additional data file
Genes (994): IL7 CCL3 CRIPTO NEK9 TBXAS1 TUBB6 SKAP1 PTGDR2 FLG IL1A PNKP GSTA3 NFKB2 IL6R SPAG1 EPB41L2 CARD11 LY6G5C THBS2 CKS2 IL9 CCR8 CTNNAL1 SGCE MYLK BBS1 DLG4 HYDIN DPP10 CCL24 ADRB2 CRYM PKD2 TYK2 CHIA ERCC1 IL1R1 ANGPT2 COL5A2 STAT1 CCDC81 CD28 INSR ADRB1 FGFR1 STEAP4 IL12A CXCL8 HBB KCNA1 GCNT3 TNFRSF8 CYP4X1 AKR1C1 SPARC GGT6 IL6ST G6PD S100A16 TMEM67 HLA-C TFCP2L1 SLC5A1 TNFRSF1A RNF39 SFTPD SFN CAMP VTN PPARG SCGB3A1 HRH2 BTN3A1 EPHX1 HLA-DPB1 GMNN TFF3 PAFAH1B1 B3GALT5 PPBP HLA-DRB1 CHI3L1 HSPB1 SDHD SLC23A1 MBL2 RSPH9 IL16 P2RY2 CXCR4 ITPR1 MUC12 AKR1B10 CREBBP ALB CD79A LMO4 IL2RA PRSS1 DEFB1 NR4A3 HLA-DRA GHRL EIF4E ANLN KRT23 MICALL1 SUFU ISL1 PTGDR CHRM5 UTP20 ARRDC3 ADORA2B BTN3A2 NOS1 PROK2 PF4 MMP3 LAMC1 CRP PDCD1 SPAG5 PTGFR TNFSF10 MUC5AC SUSD4 DISP1 NLRP3 IL13 AKR1B1 ITGAE BEX5 CST4 PLA2G2A STAT3 ELF5 CYP2A13 DDX60 CAPN14 DNAI2 CHRNA7 CDH1 CRHR1 ITGB5 MMP2 IFI44L IL17A ITGA2 COL1A2 IL13RA1 HPGDS FGFBP1 ITGA10 TNNI3 CHRM2 EGFR CD109 PRKCE DPYSL2 GMCL2 GSTM4 SLC12A2 MAOA CCL18 CYP3A5 CSTA CXCL3 PRKCQ TNFRSF4 IL2 FCER2 ADAM28 F2 ITGB3 S100A12 TLCD3A PIK3CG ALMS1 PATL2 TLR6 SOCS3 ICOSLG S100A8 IFI27 CALCA MMP1 PLA2G4A IL21R GALNT1 TLR3 HMOX1 SYK PSMB9 MMP12 CXCL9 HEG1 STAT6 BDNF CLEC7A SLC2A10 SULT2B1 CD3G TACR2 SOX9 IFI44 CAV1 CXCL6 PNP CTNNA3 GCNT4 RIMS1 KLK3 MGAT4A KRT13 CHUK CD86 IL18R1 VCAN MCL1 SLC39A10 CD63 HNMT ITGA4 MYD88 CRLF2 ERCC2 TAC1 IRS2 OFD1 CLCA1 IRAK3 PARM1 PLAUR FLNC HBA1 PTGS1 FYB2 IDS IL17RA PTGER4 SLC13A3 CARMIL2 NGFR PTGS2 ADA C5AR1 CCDC40 GRK5 DPYSL3 DRD2 THBD PRKCI LRRC56 HLA-DMA PTX3 AADAT LGALS3 CCL4 SLC25A25 PROS1 FETUB NAT2 SLC22A3 CASP1 CYSLTR1 CTNNB1 CCDC28B MME RPS27A SERPINE1 SOD1 PDK4 FCGR1A GAS1 ZNF57 LYPD6B RAPGEF3 BEST4 IL1B ARVCF PHEX HLA-DMB SERPINB4 STK36 CLEC1A SEC24C C3AR1 TPSAB1 GAPDH ADAM8 SOCS1 CTSV NOP10 FHL2 ITGA5 SERPINA6 HLA-G RREB1 S100A9 PER3 IL12RB2 ADAM33 TRIM22 KLRC3 HLA-B CD8A PITX2 DGKA PIP5K1B ICAM1 RPL22L1 SELE KRT8 VEGFA CYP51A1 MMP10 FHL1 TBX21 LORICRIN LBR IL6 CES1 ADH1C MMP8 IRF1 LIFR PLAAT1 HRH1 TALDO1 PRR4 CYP2J2 AREG FOSL1 CEL CCR6 PXDN SPHKAP CPA3 ACADVL HLA-DRB5 EGFL6 UCHL3 SELL DENND1B DNAAF1 KLRC1 CCNA1 CFAP298 TCN1 PTPRH EFNB2 ZGPAT POSTN DLL1 FOXP3 ITGAV IFNA2 SFTPA2 DNAH1 SLC6A16 VDR SERPINB11 EDN1 PRG2 ZIC2 ADCY10 ZFP36 PDE3A AOC3 CCL17 CTSB SERPINA1 NPPA DNAJC12 NELL2 HDAC2 RSPH1 BPIFA1 MAVS PDGFRA SERPINB7 VNN1 WIF1 SIX3 ASB16 SLC6A13 APELA MBP FGF8 CCDC167 PTGER2 RASSF10 IL1RN CPN1 TIMP1 TBXA2R IFIH1 KLHDC9 IL5RA TLR9 PTK2B SFTPA1 LY96 DNAAF3 FCGR2A JOSD2 ITGAL CYP3A4 CHIT1 KIF3A NRARP CCL5 GSTT1 CTSK CCDC74B PRKCZ RNASE3 GPATCH1 GTF2H5 LRRC8D HTR2A GAS2L2 SPP1 MAPK14 NEK2 ECRG4 BRCA2 CCL22 SULF1 TMEM150C MAPK3 TGM2 HLA-DQB2 ABCB1 HCAR3 KIT GSDMB IL13RA2 AGTR1 ATP2A2 NR1D2 ADORA2A DNAL1 ROS1 SLC22A4 LTF SLC22A2 ARG2 IL11 SAA4 NME8 CYP26A1 CDC20B TNFSF13B TSLP A4GALT GLI2 COX4I2 PLK4 RAD50 SHH CNN3 CCNO SPINK5 PCDH7 UFD1 MX2 HLA-DOA FOSB LIG4 TMEM45A DNAH11 CFB SELP CDHR3 NLRC5 TOP2A BCL11B DNAI1 COL26A1 TBX1 MAPK1 PTCH1 SERPINA3 SAMD15 IL4R KRT6A PRKCA CCR5 SCNN1G DTX4 COBL ENPP3 PLCG2 CKAP4 PLEKHH1 RASGRP4 TGFB1 CXCL5 SLPI DPY19L3 GPR171 DEFA1 LY75 CSF2 B2M RAB6B GSR WNT5A TRAIP CHRM3 CHRM4 EGF DNAH5 MYH15 NGF GSDMA IL25 CYSLTR2 CP MICU1 HR MUC13 GAL PLA2G1B IFI6 TRPV1 MYADM HLA-DQA2 HEY1 TLR4 PEG10 FOXQ1 CCR4 THPO PI3 ELOVL4 LTA NEURL3 HK1 HDC CD4 TM4SF1 MMRN1 NOD1 VCAM1 SCN10A TLR10 KCNE3 CAVIN2 DRC1 GRHL2 PNMA8A RGS2 CCL20 MUC7 LTA4H FOXJ1 JUN IL9R TGFB2 CD80 P2RY12 SMAD3 TGFBR3 S100A4 FGFBP2 RYR2 KRT24 CD44 IDH2 BDKRB2 FKBP1B IL12RB1 PCDHAC1 SCN4A MCEMP1 FBXL7 H2AC18 MSMB RSPH4A F2R FTO CCL2 CHL1 PDE4D FGA CD3D MRAP2 CA2 AHNAK2 UTS2R CBR3 OSBPL6 APOL6 SLC7A2 PHACTR3 CST1 IL33R SP1 KCNK6 SOD2 MAP3K9 ZBTB16 NKX2-1 MICA CD209 CSF2RB GP9 PRKCB HSPA2 KITLG CCL7 MXD1 EPB41L3 LDLRAD3 DPP4 TSPAN12 IL4 IRF4 TTC7B NTF4 ESRRA FREM2 DRC2 ODAD4 PIK3C2A ADIPOQ TLR2 ALOX5 TRIM7 JMJD1C CXCR3 PLEKHJ1 C4B PTAFR CREB1 DNAH8 CCL11 RNASE2 TNF NOS2 PPP1R9A UPK1B IFIT1 CXCL1 ABCA13 ENPP5 LAT RUSC1 GRP SLC15A2 DNAAF6 HLA-DQB1 MUC5B NTF3 HSPA6 USH1C KCNMB4 GPRC5A NOTCH2 PLAU DOCK10 DNAAF5 EGR3 CCR7 SLC6A4 RPGR KRT14 PDE4A COL1A1 ALOX15 CAPN13 INS SLC13A2 IL10 ZMYND10 GABRE IL31 IDO1 LTB4R2 FKBP5 TPM4 NSUN2 ABCC1 CSF3 DNAJB13 PRR15L CEACAM5 ACP1 EFHD2 CFAP300 PTPRC UBD MCIDAS IL12B PTGER3 TLR8 OGA RGS1 NEU1 TNXB COMT VARS2 MNDA SACK1D HIRA TNFRSF10A IL5 DDX41 STAT5A CTSL CXCL10 CSN1S1 TNFSF4 PDE4B RPRM IL17D ANKRD36C TLR5 WDR19 CXCL2 THBS3 CDSN MACC1 USB1 TGFBR2 IL10RA ADORA3 SLCO4C1 GZMB SGK1 STEAP1 ALOX5AP ACKR3 PMCH IL1R2 CTSS LTC4S VNN2 SLITRK6 IRF3 SCN9A SPRR3 POMC IFITM3 SERPINC1 GADD45B FCER1G PLAG1 EPX HLA-E AADAC HBG2 CX3CL1 LRBA CHAT ODAD2 HP HS6ST2 PDE5A SLC4A4 CAT ZWINT F2RL3 RNF152 BTN3A3 GP1BA MMP26 GNRH1 CMPK2 F3 SST HBD PMAIP1 KRT6B RSPH3 JAK3 DNAAF4 PRKCG IFNB1 MMP13 CCND1 MPO HLA-DQA1 CRH SCGB1A1 MC4R LMTK3 FCER1A NODAL GATA3 LEP SPTSSA MB NPS CFTR NR3C1 CD40 ORMDL3 IL15 DUSP4 ADAMTSL1 ADM ABCA10 ANXA5 PEPD GSTM1 PLA2G7 TGIF1 PTPRZ1 HAVCR2 COL28A1 CMA1 GMPR ELANE IFNG ST8SIA4 KCTD12 GMNC CXCL14 STEAP2 CHKB S100P CBR1 TACR1 CDON ABCC4 ALDH7A1 ADCYAP1 ARG1 DNAAF19 MTOR SLAMF7 DIAPH2 HAVCR1 DOCK8 BMP6 CPVL IL33 NOD2 ACE2 PRKCD SMARCA1 CD40LG CH25H ITGAM LRP1 CD74 CD14 CCL26 TPT1 ITK MUC3A TF PGM3 IL2RB TGM3 NOS3 TXNDC8 CD69 CXCR1 GSTP1 LYN EMP1 NFKBIA ZMAT1 ADORA1 KRT18 CXCR2 MUC6 ITGAX CCL27 SERPINB2 SCO2 ADRA1B PEX5 DNAAF11 S100A2 FBN1 ZDHHC16 AGR2 GLCCI1 CCR3 F2RL1 CCN1 FAS EGR2 PRTN3 KCNMB2 PRORP FCGR3A CYP2C19 IL18 ELN SPRR1B FCGBP HLA-DPA1 MS4A2 DRC4 EPAS1 DNAAF2 TACR3 ACE KLF4 CXCL12 ANGPT1 PTGIR HRH4 GSN SHISA2 BBS10 ITGB2 TLR7 NTS AMT HLA-A IFNA1 GP1BB C3 FCGR3B TLR1 CYP2C9 KCNMA1 KLK10 CSF1 CTSG MMP9 PHF11 TGFBR1 MIF CNTD1 BGLAP IL17F LGALSL CIITA SIK3 IVL SLCO1B3 IGFBP3 HSP90AA1 EPRS1 OPRM1 FMR1 CCL1 FOXH1 SF3B5 CX3CR1 PDE8B CCL28 CKMT1B CTLA4 S100A10 MMP20 ODAD1 IL3 NPY VIP ATF3 VIPR1 RGS17 CA4 LTB4R KNG1 SERPINB5 CASP8 SCGB3A2 COL5A1 IFITM2 HLA-F VANGL2 TIMP2 ADRB3 ANXA1 HMGB1 NPSR1 PIP ITGA9 UBE2T TDRP TENT5C ODAD3 FASLG ADCY9 LPO TNFRSF18 SDHB DHX35 KLK7 JAK2 CCDC39 CCL13 PTTG1

Column: Table5.xlsx-Sheet1-Unnamed_1
Caption: Click here for additional data file
Genes (42): MAPK14 PDE4B CMA1 SCN9A FGFR1 PIK3CG TYK2 HSP90AA1 PDE4D MMP1 TGFBR1 SYK PRKCA ITK TRPV1 LYN TACR2 PRKCQ PDE3A LTB4R NOS2 CCND1 PDE5A EGFR TLR4 PDGFRA MAPK1 INSR PRKCD PLA2G2A CRHR1 PTGS2 NOS1 TACR3 PRKCG F2 GRK5 ABCB1 MMP9 JAK2 CHRNA7 FKBP5

Column: Table5.xlsx-Sheet1-Unnamed_3
Caption: Click here for additional data file
Genes (43): PLA2G1B ALB P2RY12 NOS3 MMP2 CYP2C19 COMT CA2 PPARG CX3CR1 CYP2C9 PDE4A TNF MYLK MAPK3 CASP1 MMP13 CTSB CREBBP TACR1 ALOX15 FTO ALOX5 HTR2A CXCR2 OPRM1 PNP ELANE IDO1 PRKCB MMP3 NEK2 ADA MAOA PTGS1 KIT PRKCZ DRD2 MTOR CTSL CTSS JUN KCNMA1

Column: Table5.xlsx-Sheet1-Unnamed_5
Caption: Click here for additional data file
Genes (43): TBXAS1 NOD1 PLA2G7 TGFBR2 CYP3A4 CHUK HRH1 TBXA2R VDR TLR7 CXCR1 VCAM1 CTSK PRKCE STAT6 SLC5A1 PLA2G4A IL1B ACP1 HPGDS CASP8 MME NR3C1 CYSLTR1 MMP8 GSTM1 ALOX5AP IL6ST PTGDR2 STAT3 ITGAL ITGAV EPAS1 TGFB1 F2R ICAM1 PTAFR SELE CCR3 MC4R AGTR1 TLR8 AKR1C1

Column: Table3.xlsx-Sheet1-Unnamed_1
Caption: Click here for additional data file
Genes (435): CKMT1B NEURL3 SLC25A25 CEL JOSD2 PTGS2 HS6ST2 IL2RB SLC12A2 GRP SLC4A4 GMPR MMP20 CXCL3 CCDC74B KRT6A CST4 TFCP2L1 DEFA1 VNN2 GPATCH1 SLC6A16 RAB6B AMT HLA-F SERPINB11 HLA-DQA1 APELA MMP1 SLCO4C1 DLG4 DDX60 CMPK2 KRT23 COL28A1 DHX35 TRIM7 FREM2 TIMP2 PLA2G4A PROS1 PATL2 KLHDC9 IFIT1 ST8SIA4 SPARC SUSD4 FTO VEGFA ANLN IFITM2 HNMT PKD2 PIP CST1 ITPR1 TGM2 IL7 INSR RNF152 MUC3A AKR1C1 EGR3 IRS2 TGFBR3 GPR171 SGK1 LY96 DIAPH2 SLC5A1 CCL26 CXCL2 TUBB6 GSN OSBPL6 ITGB2 MYADM HLA-DQB2 ISL1 NR1D2 ARRDC3 IGFBP3 MRAP2 FCGBP DTX4 PDK4 CBR3 PLAUR SPHKAP KLRC1 STAT1 RGS1 CKAP4 PLAG1 CD3G ZNF57 LYPD6B MMP26 SHISA2 CRYM HLA-B CNTD1 SGCE PRORP CXCL6 GALNT1 SLITRK6 HPGDS HLA-C SLC22A4 USH1C ACKR3 FOSB RASSF10 C3 SLC23A1 DGKA DNAJC12 P2RY2 TTC7B TMEM150C MSMB COBL PLK4 PLEKHJ1 FCGR3B FHL1 SPTSSA SPRR3 CCL28 IDH2 CPVL UTP20 CD109 ITGA9 FYB2 KLF4 CLCA1 GMNC CYP51A1 SCGB3A1 CD3D SELE UCHL3 NOTCH2 THBS2 SPRR1B FBXL7 GADD45B GSTM4 NR4A3 PNP CD44 HK1 DEFB1 CEACAM5 NEK2 GSTT1 SLAMF7 MUC5B HLA-DRB5 NFKBIA SLC7A2 CTNNAL1 RPL22L1 DPY19L3 SELL HSPA2 GCNT4 RIMS1 EFHD2 SAA4 SLC13A2 MICALL1 TLR5 ABCC4 CCL5 MUC13 CNN3 DPYSL2 PMAIP1 KRT13 PEG10 EPAS1 ZGPAT AADAT PRR4 SLC13A3 HLA-DMB BTN3A1 TSPAN12 NELL2 CD8A ACADVL MUC6 STEAP4 CCNA1 DUSP4 SMARCA1 ELF5 AADAC BTN3A2 TFF3 MUC12 ANKRD36C KCTD12 CCDC81 CDC20B PNKP SPP1 RGS17 RGS2 PER3 B3GALT5 ITGAV CKS2 MACC1 CTSV KCNMB2 WNT5A HLA-DPB1 DPP4 KRT18 TLCD3A BTN3A3 TENT5C HCAR3 LAMC1 MX2 HBD FOSL1 BEST4 LYN CSF2RB ZMAT1 IFI44L ECRG4 THBS3 IFI27 SCNN1G PHACTR3 S100A8 MMP13 RUSC1 POSTN CCL3 LRRC8D SULF1 ABCA10 B2M ITGA10 MGAT4A PTPRZ1 CDH1 STEAP1 ITGA4 MCEMP1 CP PARM1 ANXA1 CHL1 SACK1D ATF3 BEX5 MICA HSPA6 ABCA13 LMTK3 LDLRAD3 KCNK6 PROK2 CCDC167 SULT2B1 CAPN13 ZWINT TMEM45A PLAAT1 PXDN WIF1 CXCL14 GMCL2 TM4SF1 ACE2 EPB41L2 UPK1B HEY1 SPAG5 TRIM22 ADAM28 S100P MYH15 SF3B5 CYP2A13 FKBP1B MNDA SLC39A10 PCDHAC1 SLC15A2 HLA-DOA AKR1B10 SERPINB5 TPM4 SCO2 IFI6 SOX9 BPIFA1 KCNA1 EPB41L3 SCGB1A1 MAOA PIP5K1B PCDH7 CXCL1 CDON S100A16 CYP2J2 OGA AREG SAMD15 ADH1C PDE8B MMP10 S100A9 SFN APOL6 VCAN GMNN LMO4 VARS2 KLK10 TNNI3 KRT6B IFI44 HLA-E HLA-DRA FGFBP1 CES1 S100A4 DOCK10 LY75 TCN1 ZDHHC16 SERPINB7 VANGL2 HBA1 CIITA NOP10 TXNDC8 CAV1 HLA-DMA PTPRH GSTA3 HLA-DRB1 KCNE3 CTNNB1 PTGFR NRARP TNFSF10 FHL2 SLCO1B3 IL1RN JUN MMP12 ZBTB16 EGFL6 UBE2T CYP4X1 C4B EFNB2 LY6G5C CCN1 NLRC5 TIMP1 ENPP5 ITGAM IL33 HLA-DQB1 CD74 AGR2 KRT8 FCER1A HEG1 ERCC1 HBB AHNAK2 HSPB1 EMP1 RPRM CXCR2 CTSG ASB16 MXD1 PPP1R9A S100A12 PNMA8A KLRC3 GCNT3 EGR2 PTTG1 CH25H VNN1 SLC6A13 ADM GABRE S100A2 SERPINB2 TDRP RNF39 GGT6 CSTA CTSL UBD S100A10 PLEKHH1 HLA-DPA1 STEAP2 LGALSL DPYSL3 KRT24 SERPINB4 FOXQ1 PRR15L SKAP1 PSMB9 FKBP5 FETUB SLC2A10 GPRC5A ZFP36 VCAM1 PHEX CAVIN2 CAPN14 IL1R2 ITGB5

Column: Table2.xlsx-Sheet1-Unnamed_1
Caption: Click here for additional data file
Genes (548): MKNK1 GRM1 STAT3 PRKCE AKR1C2 PLA2G2E MTNR1A INSR AMPD3 CYP2C9 PLEC SRC KDM1A MAP3K5 SLC5A1 MC4R PGR PTGER1 SCARB1 NR1H3 MMP14 MTOR DGAT1 ADRA1D LNPEP TAAR1 MC5R SLC8A1 HTR2A ROCK2 PIK3CG EIF2AK2 F10 C1R PDE4A PLA2G4A BRD3 SHBG PPM1A TLR7 ATR COMT ABL1 TUBB1 BRD2 TSPO AURKA SLK ADAMTS5 NQO1 AHR ALOX5 PARP1 PDPK1 EPHA3 HIPK1 GLRA2 CHRNA7 FYN TGFBR2 JAK2 TNNC1 EPHB4 CCNB3 HDAC4 MAP3K20 ACHE SMO MMP13 PRKDC F12 CTSB CTSS LTB4R EPHB3 ECE1 CALM1 GRIN2A AURKAIP1 MMP3 AURKB PSMB1 CECR2 PTGS2 MME CX3CR1 PTPN1 TNK2 RET AKR1C3 GLRA1 TLR8 HIF1A CASP7 WEE1 PNP TBXA2R DYRK1A LIPG PRKCZ PER2 PYGL CCND1 FGR EGFR MAP3K8 RPS6KB1 PAK4 GIPR CA4 ROS1 CLK4 CDK2 EDNRA F2R DRD2 NR1H4 ADAM17 IGF1R NEK2 AGPAT2 CCNE1 HTR1B QPCT NCOR1 PLA2G1B NEK1 CACNA1H PSEN2 CYP24A1 UBLCP1 PDE10A CHRNB1 TNKS2 NOX4 CYP2C19 F9 REN SLC6A9 CHEK1 TYK2 TRAP1 FTO ABCB11 PDE3B PPARD LIMK2 HRH3 IMPDH2 KCNMA1 TACR3 ATM KCNK3 HTR1A CHUK EPHB2 TNNI3K ALB BAZ2A MAPK14 VDR F2 PIM1 MBD2 NAMPT CLK3 DNTT KCNA3 PDE3A ADK ITK PRKCA TYMS PRKD1 MAP3K14 KDR GBA1 PORCN TRPC6 OPRM1 FDFT1 GRK2 PIP4K2C HTR6 DBF4 HCRTR2 KCNE1 GPBAR1 FAP GSK3A CTSL CYP11B1 CXCR1 TK1 CA7 LRRK2 ALOX15 MAPK11 PKM BRD4 CAPN1 CDK4 FLT4 HTR2B PRKCB DYRK4 PREP ELANE BACE1 PTGDR2 CSNK2A2 PPARG ABCG2 HIPK3 PIM3 PDE4D MAP2K1 HPGDS TNF MAPK3 PTK2B ALOX12 FAAH CSK DYRK2 MDM2 PDE9A AGTR1 AMPD2 CDC25C TYRO3 ABCB1 GSTA1 ADAM9 MYLK MAOB CASP1 CFD GRM2 EPHX2 LYN GRK5 PTPN2 PIK3CA DRD3 FES CCKBR CCNA2 PIK3CB ICAM1 KCNH2 LCK PGGT1B PDE4C CASR POLB YES1 CASP3 SORD PPARA CDC25A MKNK2 PLK1 PSMB5 GPR55 ADA JAK1 PDE5A FASN PCSK7 NCOR2 KIT ADRA2B CHRM1 AVPR1A RAF1 EPHA1 CDK5R1 ACVRL1 PDE2A GHSR STS MECP2 PDGFRA S1PR2 ALK POLA1 ADAMTS4 HRH1 IMPDH1 GALR2 HSD17B1 CA2 PLAA QTRT1 ADRA2A P2RY12 PSEN1 RPS6KA3 DHODH SQLE MAPK9 MERTK CDK1 HSP90AB1 BACE2 PPP1CA HSP90AA1 BLK AR DYRK1B PDF CDK8 BAD GRK3 EPAS1 DUSP3 TTL ADAM10 TGFBR1 JUN AHCY EPHA4 MAPK10 P2RY1 SLC9A1 RORC PLA2G10 DRD1 PSMB2 NOS2 EDNRB ITGAL ESR2 RASGRP3 DUT MAPK1 MMP16 AKR1C1 GSTM1 CA9 CRHR1 OPRK1 NTRK1 CA1 ITGAV GPR139 AKT1 THRB AVPR2 TNKS GABRA5 CYP2D6 SLC10A2 FKBP5 IL1B SAE1 CCR3 PRKCG GCK FPR1 GPR88 CASP8 BRAF HSD11B1 JAK3 CREBBP KEAP1 MMP1 CACNA2D1 MAP2 PRKCQ MMP7 MET FABP4 DCTPP1 NR3C2 TGFB1 GSK3B STAT6 HCRTR1 TLR4 NQO2 CD38 FLT1 MAP3K12 ADRA2C CCKAR RCOR1 BTK CETP STK17B GABRA2 EPHB1 ADRA1A PLA2G7 ROCK1 HSD17B2 MMP9 SCN9A PDE1A FGFR2 PIK3CD NR3C1 GALR1 CDK5 CYP3A4 PTAFR XDH MDM4 GRK6 DYRK3 GRIA2 CLK1 FNTA CDC7 EPHA5 TBXAS1 EPHA7 GLI1 CDC25B CDK7 GABRA1 ALOX5AP HSD11B2 CA5A EPHA8 PDE4B MAPKAPK2 SLC29A1 ERBB2 PDE7A PIM2 TTR PDCD4 BCL2L1 CYSLTR1 PITRM1 PLA2G2A TAOK1 CMA1 PFKFB3 PDE1B PIK3C3 MC1R TACR1 RIPK1 NOS3 MMP2 DNM1 CNR2 TBK1 IDO1 TERT ESR1 LIMK1 TRPM8 PDK1 MMP8 BRPF1 NPBWR1 EPHA2 MST1R RPS6KA2 PTGS1 PTGES NR1I2 CCNE2 CES2 CTSK PLK2 CLK2 CYP11B2 MTNR1B MMP15 MAOA THRA CYP19A1 CTSD PDE1C SELE CCR1 PRCP IL6ST NR1H2 EZH2 SRD5A2 NOD1 TRPV1 P2RX7 OXTR CDK9 IKBKB PDGFRB PRKCD ABCC9 CXCR2 TACR2 KCNA5 GRM5 ALPL CDK6 HSD17B3 CYP17A1 CSNK2A1 CSF1R TRPC3 ERBB4 HDAC1 EGLN1 FKBP1A HMGCR TEK CA12 CHRNA3 CPT1A PDE6C NOS1 IRAK1 ILK QPCTL VCAM1 BAZ2B NPY5R PLA2G2D CNR1 KLK5 TTK HTR2C GABRB3 SYK ACP1 HDAC6 FLT3 EIF2AK3 BMX AXL OPRL1 CA14 PTK2 MAPK8 APP GCGR P2RX3 FGF1 FGFR1 IARS1 STK17A
